Paper: PMC3265632
Source: Rummagene, which extracts columns of genes from supplementary tables. Genes are given as human symbols even where the study used another organism, and not in the table's order.

Column: v1.xml-Table_1-ProposedHumanGeneSymbol
Genes (21): MAP2K2, CYTH1, HLA-DRB1, HEMGN, CCNY, HSPD1, BCLAF1, HSPA9, BCL2L1, SMAD2, MARCHF8, SDC1, KLF2, TP53BP2, WDR26, MS4A1, IRF8, IL12RB2, CDKN2C, BLNK, MAP2K1
